Source: Rummagene, which extracts columns of genes from supplementary tables. Genes are given as human symbols even where the study used another organism, and not in the table's order.

Genes (1533): AASDHPPT ABCA9 ABCB7 ABCC6 ABCE1 ABCG4 ABHD17C ABITRAM ABLIM1 ABLIM3 ABR ACBD7 ACE ACOT9 ACOX2 ACP1 ACR ACTN2 ACTR3B ACTR6 ADAM15 ADAM22 ADAMTS1 ADAMTS10 ADAMTS2 ADAMTS4 ADAMTS7 ADAMTS8 ADAMTSL4 ADAP2 ADCY4 ADCY7 ADD2 ADGRD1 ADGRE1 ADGRE3 ADGRL1 ADNP ADPRM ADSL AGAP2 AGMAT AHCY AHRR AKAP19 AKAP6 AKNA AKT3 ALB ALDH3B1 ALDH7A1 ALG2 ALOX15B ALX4 AMD1 AMIGO2 AMN1 AMOTL2 ANGPT2 ANGPT4 ANKDD1A ANKRD33B ANKS6 ANO4 AP1S2 AP2A1 AP2A2 APELA APEX1 APLN APOBEC3A APOL3 APOLD1 APTX ARAP1 ARAP3 AREG ARG2 ARHGAP17 ARHGAP22 ARHGAP27 ARHGAP29 ARHGEF1 ARHGEF15 ARHGEF17 ARHGEF40 ARHGEF7 ARID3A ARL11 ARMC10 ARPC1B ARPP21 ARRB2 ARRDC2 ARRDC5 ASAP2 ASB13 ASB5 ASB9 ASF1B ASMT ASRGL1 ASTN2 ATOSB ATP10A ATP1A4 ATP2B2 ATP6V0C ATP6V1C2 ATP6V1G1 ATXN10 ATXN7L3B AURKA B3GALNT1 B4GALNT2 B4GALT1 BAHCC1 BARX1 BATF2 BCAT1 BCCIP BCDIN3D BCL2A1 BCL3 BCL6B BCL9L BEND4 BEST1 BHMT BMERB1 BMP1 BNC1 BORCS8 BPNT1 BRCC3 BRIX1 BTF3 BTK BTN1A1 BTNL9 BZW2 C17orf100 C1QA C1QB C1QBP C1QC C1orf74 C2 C2CD4A C3AR1 C3orf38 C5AR1 C5orf15 C8B C8orf88 C9orf85 CA6 CACNA2D3 CACNA2D4 CADM1 CALHM2 CALML3 CAMTA2 CAND1 CAND2 CANT1 CAPN2 CAPN6 CARD10 CARD8 CARNMT1 CASK CASKIN2 CASP10 CASP6 CBX3 CC2D1B CCDC117 CCDC13 CCDC141 CCDC188 CCDC34 CCDC43 CCDC68 CCDC85A CCDC88A CCDC92 CCL13 CCL16 CCL18 CCL2 CCL24 CCN1 CCNA2 CCNB1 CCNB1IP1 CCNB2 CCNC CCNYL1 CCR1 CCT2 CCT3 CCT4 CCT8 CD163 CD163L1 CD180 CD200R1 CD207 CD209 CD28 CD300E CD300LB CD33 CD4 CD68 CD74 CD84 CD86 CD93 CDC20 CDC25A CDC25B CDC25C CDC37 CDC42BPB CDC45 CDC6 CDCA2 CDCA5 CDCA8 CDH2 CDH24 CDH5 CDHR4 CDK1 CDK11B CDK9 CDKN3 CEBPZ CENPH CENPK CENPM CENPN CENPV CEP55 CERS6 CETN3 CFAP210 CFAP263 CFAP68 CFB CFI CFP CGREF1 CHAC1 CHEK1 CHFR CHML CHRD CHRM3 CHRNA5 CHSY1 CIMIP2A CIROZ CKS2 CLEC10A CLEC4E CLEC4G CLNS1A CLPX CLSTN2 CMIP CMKLR1 CMPK2 CMTM2 CMTM6 CNOT10 CNTD1 CNTLN CNTNAP1 COA7 COIL COL13A1 COL28A1 COL5A1 COL5A3 COL6A1 COL6A2 COLGALT1 COMMD10 COMMD6 COPZ1 CORO6 COXFA4 CPA6 CPLX1 CPNE8 CPZ CR1 CRCP CREB5 CRIP1 CRIPT CRISP2 CRISPLD1 CRNKL1 CRYM CSE1L CSF1 CSF1R CSF2RB CSGALNACT2 CSKMT CSN2 CSN3 CSNK1G3 CSRNP3 CTNNB1 CTNND2 CTSA CTTN CTXND1 CWH43 CXCL13 CXCL5 CXCL6 CXCR1 CXCR2 CYBB CYP24A1 CYP26B1 CYP2S1 CYP39A1 CYP4A11 CYP4F12 CYP4F3 CYP4F8 CYTH1 CYTH4 DAB2 DACH2 DAG1 DAPK1 DAPL1 DARS1 DCAF11 DCAF12 DCHS1 DCT DCTN4 DCX DDAH1 DDX10 DDX60L DEDD DENND3 DENND4B DENR DEPDC1 DEPDC1B DEPTOR DFFA DHRS9 DHX32 DHX38 DIAPH3 DIMT1 DIO2 DIPK1B DIPK2A DKC1 DLEC1 DLG2 DLGAP5 DLL1 DLL4 DMPK DNAAF2 DNAAF4 DNAAF9 DNAJC19 DNASE1L1 DNM1 DNM2 DOCK3 DOCK4 DOCK6 DOCK9 DOK2 DOK3 DPEP3 DPH5 DPY30 DSG2 DTL DUSP1 DUSP11 DYM DYNLT1 DYNLT5 DZIP1L E2F5 EARS2 EBPL ECEL1 ECM1 ECRG4 EDIL3 EEF1A1 EEF1B2 EEF1E1 EFHD1 EFHD2 EFNB3 EGFL7 EGR2 EHD3 EIF2A EIF2S3 EIF3D EIF3E EIF3H EIF3J EIF3L EIF3M ELF4 ELMO1 ELMO2 ELN ELOVL4 EMILIN2 EML3 EMP3 ENDOD1 ENG ENOPH1 ENPP6 EPB41L1 EPB41L3 EPHA7 EPSTI1 ERCC6L EREG ERG ERGIC3 ERLIN2 ESCO1 ESCO2 ETV1 ETV5 EXD2 EXO1 EXOC3L2 EXTL2 F13A1 F2RL1 FADS3 FAIM2 FAM107A FAM111B FAM174B FAM216A FAM219A FANCF FARSB FASTKD2 FBLN2 FBN1 FBXO17 FBXO5 FCER1G FCER2 FCGR2A FCGR2B FCGR2C FCGRT FEM1B FERMT3 FES FEZF2 FGD2 FGD5 FGF8 FGGY FGR FHOD1 FILIP1L FKBP4 FKBP9 FLI1 FLII FLT4 FMNL1 FMNL3 FNDC1 FOLR2 FOXI3 FOXM1 FPR1 FPR2 FPR3 FRMD6 FRS2 FRY FTO FXYD7 FZD1 FZD10 GAB3 GABRE GABRR1 GARIN5A GATA2 GBP1 GBP6 GCNT1 GEMIN6 GFM2 GFRA2 GGCT GGH GIMAP5 GIMAP8 GINS1 GINS2 GINS4 GIPC3 GIPR GIT2 GJA1 GLI1 GLIS2 GLIS3 GMCL1 GMNN GNG7 GNLY GNPNAT1 GOLGA2 GOLPH3L GOT2 GPBP1 GPM6B GPR132 GPR27 GPR4 GPR88 GPSM2 GPSM3 GPX7 GRIA1 GRIK2 GRIN2A GRPEL2 GTF3C4 GTPBP2 GZMK H2AC6 H2BC21 H2BC5 HACD3 HAND2 HASPIN HAT1 HAVCR2 HBD HBG2 HCK HCLS1 HCRTR1 HDAC2 HDAC7 HDC HECTD3 HEG1 HENMT1 HEPH HHEX HIF3A HK3 HLA-DMB HLA-F HLX HMCN2 HMGB3 HMMR HMOX1 HNRNPA1L3 HNRNPC HOMER1 HOXB3 HOXB4 HOXB5 HOXB6 HOXB9 HOXC13 HOXC6 HPCAL1 HPGD HPGDS HPSE HPX HRCT1 HRH2 HS3ST1 HSBP1 HSCB HSD11B1 HSF2BP HSPA6 HSPD1 HSPG2 HYAL2 HYLS1 ICAM1 ID4 IFFO1 IFI16 IFI44 IFI44L IFT46 IFT56 IGFN1 IGSF3 IGSF5 IL10RA IL12RB2 IL17B IL18R1 IL1R1 IL22RA2 IL2RA ILF2 IMMP1L IMPA2 IMPDH2 INCA1 INF2 ING4 INHBB INIP INPP1 INPP5D INPP5E INSYN1 INSYN2B IQSEC2 IRAG2 IRAK1BP1 IRF5 ISG20L2 ITGA1 ITGA5 ITGAM ITGB2 ITGB3 ITGB3BP ITPR2 IZUMO1 JCHAIN JPT2 KATNAL2 KBTBD6 KBTBD7 KCNA2 KCNAB2 KCNH4 KCNJ1 KCNJ13 KCNJ5 KCNMA1 KCNMB2 KCNQ1 KCNQ5 KCP KCTD10 KCTD12 KCTD3 KIAA1191 KIAA1210 KIAA1586 KIAA1614 KIF11 KIF1C KIF26A KIF4A KIFC3 KLF4 KLHL9 KRT77 KSR1 L3MBTL4 LAIR2 LALBA LAMP2 LAMP5 LAMTOR3 LAPTM4B LARS1 LCAT LCLAT1 LCMT1 LCN10 LCP2 LDLRAD3 LGI2 LGMN LHCGR LHFPL2 LHX6 LILRA2 LILRA6 LILRB2 LILRB3 LILRB4 LILRB5 LIMA1 LIN9 LIPC LMNB1 LOXL3 LPAR3 LPCAT4 LPO LRRC23 LRRC25 LRRC32 LRRC3B LRRC4 LRRC42 LRRC75A LRRC8D LSM5 LYL1 LYPD1 LYPLA1 LYVE1 LZTFL1 M1AP MAB21L3 MAD2L1 MAFG MAFK MAG MAGEB4 MAGT1 MAL2 MAN2A2 MAN2B1 MANEAL MAP2K6 MAP3K10 MAP3K3 MAP3K6 MAP3K8 MAP4 MAPK11 MAPK12 MAPK7 MAPRE3 MARCKSL1 MARCO MARS2 MCF2L MCM4 MCOLN1 MCTP1 MCTS1 MEAF6 MECOM MED15 MEF2A MEF2D MEFV MELK MEPE METTL16 METTL6 MFGE8 MIA2 MIDEAS MIMS2 MIS18A MKNK1 MLF1 MMACHC MMP10 MMP13 MMP16 MMP3 MMRN2 MND1 MNS1 MOB3C MOCS3 MPEG1 MPL MPP1 MPPE1 MPZL1 MRC1 MRO MRPL3 MRPL30 MRPL42 MRPL45 MRPL48 MRPL50 MRPL9 MRPS27 MRPS30 MRPS31 MRPS33 MRPS35 MRPS9 MRTO4 MS4A14 MS4A4A MS4A4E MS4A6A MS4A6E MS4A7 MSH2 MSH6 MSL2 MSMO1 MSR1 MTA2 MTHFD2 MTIF2 MUC4 MVP MX1 MXD4 MYBL2 MYBPC3 MYC MYNN MYO1F MYO5A MYO7A MYO7B NANS NAP1L1 NARS2 NCAM1 NCAPD2 NCF2 NCF4 NCKAP1L NCKAP5L NDC1 NDC80 NDEL1 NECAB1 NECAB2 NEK2 NEK3 NEO1 NETO2 NFAM1 NFE2 NHERF4 NIFK NIPSNAP1 NKAPD1 NKRF NLRC4 NLRC5 NLRP1 NLRP12 NLRP3 NMD3 NMU NOA1 NOD1 NOG NOL11 NOLC1 NONO NOP58 NOS1 NOS3 NOTCH1 NOTCH4 NOVA1 NOVA2 NPL NPLOC4 NPM1 NPM3 NPR2 NPY2R NR4A3 NREP NRROS NTAQ1 NUAK1 NUDCD1 NUMBL NUP35 NUP37 NUP88 NUPR2 NUS1 NUSAP1 NXF3 NXT2 NYNRIN OAT ODAD2 OLA1 OPN3 OPRPN ORC5 OSTC OTOA PABPC1 PACS2 PADI4 PAICS PALB2 PANK1 PAPSS1 PARD3 PARD6G PARPBP PARS2 PBK PBX4 PCDHB6 PCGF2 PCLAF PCNA PCSK6 PDE2A PDE4A PDE8A PDGFB PDLIM2 PDSS1 PEAR1 PEBP4 PEMT PEX11B PEX13 PEX7 PFDN4 PHACTR1 PHF14 PHLDA1 PHLDB1 PHOSPHO1 PIANP PIEZO1 PIGN PIGU PIGZ PIK3R5 PIM1 PIM3 PIMREG PIP5K1C PITPNM2 PIWIL4 PKN3 PKP2 PLBD2 PLCB3 PLCD1 PLD5 PLEK PLEKHF2 PLEKHG2 PLEKHG5 PLEKHM1 PLEKHM2 PLEKHO2 PLOD3 PLP1 PLPP6 PLTP PLVAP PLXNA2 PLXND1 PML PMPCB PNLDC1 PNMA3 PNPLA2 POC1A POC1B POLB POLE3 POLR1B POLR1E POLR2D POLR3C PORCN POU6F1 PPA2 PPAT PPIA PPP1R12C PPP1R15A PPP1R18 PPP1R9B PPP2R5B PRAME PRDM16 PRDM6 PRG4 PRIM1 PRMT5 PRMT6 PRND PROK2 PRPF4 PRPS2 PRR11 PRSS21 PRSS36 PRSS51 PRUNE1 PSMA5 PSPC1 PTAFR PTGDR PTGIR PTPN5 PTPRB PTPRM PTPRS PUM3 PXDC1 PXN PXYLP1 PYCR1 PZP RAB11FIP1 RAB31 RAB35 RAB38 RAB39B RAB3C RAB3D RACGAP1 RACK1 RALGAPA2 RAN RAP2B RAPGEF1 RAPGEF3 RAPGEF5 RASA3 RASA4 RASGRP2 RASGRP4 RASSF4 RBBP4 RBM18 RBMS1 RBMS2 RBPMS RCC1 RCHY1 RCN2 RCN3 RDH11 REELD1 RELN RELT RENBP RERE RFT1 RGMB RGS11 RHNO1 RIOK1 RIOX2 RIPK3 RIPOR1 RIPOR3 RLIG1 RNASE13 RNF121 RNF144B ROBO4 RP1 RPA3 RPF2 RPL10A RPL11 RPL12 RPL13A RPL14 RPL15 RPL18A RPL21 RPL22 RPL22L1 RPL23 RPL23A RPL24 RPL26 RPL27 RPL31 RPL32 RPL34 RPL35A RPL37 RPL37A RPL38 RPL39 RPL4 RPL41 RPL5 RPL6 RPL7 RPL7A RPL7L1 RPL9 RPLP0 RPP40 RPS11 RPS12 RPS13 RPS14 RPS15A RPS18 RPS19 RPS21 RPS23 RPS24 RPS25 RPS27 RPS27A RPS29 RPS3 RPS3A RPS4X RPS5 RPS6 RPS6KA2 RPS6KA3 RPS6KA4 RPS7 RPS8 RPSA RRM2 RSL1D1 RSL24D1 RTN4IP1 RUSC2 RUVBL1 RXYLT1 S100A8 S100A9 SAA2 SAA4 SACK1A SACK1D SAMD13 SAMD14 SAMD4A SAMD5 SAMSN1 SASH1 SAV1 SBK3 SCAMP1 SCARF1 SCG5 SCHIP1 SCN1B SCN9A SCOC SEC16B SEC61A1 SEH1L SELL SEMA3G SEMA5A SEMA5B SEMA6B SENP8 SERP1 SERPINA12 SERPINA5 SERPINI1 SESN3 SETD1B SEZ6L SF3B3 SFRP1 SFTPA2 SFXN2 SFXN3 SGO1 SH2B3 SH2D3C SH3BGR SHANK1 SHANK3 SHC1 SHC4 SHCBP1 SHE SHISAL1 SHMT2 SHQ1 SHROOM4 SIGLEC1 SIGLEC11 SIGLEC7 SIGLEC9 SIRPB2 SKA1 SKA3 SKIL SLAIN1 SLC11A1 SLC12A1 SLC12A4 SLC15A3 SLC22A12 SLC24A4 SLC27A3 SLC27A5 SLC2A3 SLC2A9 SLC30A9 SLC31A1 SLC35B2 SLC35D4 SLC35E3 SLC37A2 SLC39A10 SLC39A12 SLC39A13 SLC39A9 SLC41A3 SLC44A3 SLC46A3 SLC48A1 SLC5A4 SLC68A1 SLC6A1 SLC8B1 SLCO2B1 SLCO3A1 SLCO4A1 SLITRK2 SMAD3 SMAD6 SMARCC1 SMC1B SMCO3 SMIM35 SMIM8 SMTN SNAP25 SNCAIP SNED1 SNRPD1 SNRPD2 SNRPD3 SNRPE SNX21 SNX22 SNX31 SOCS3 SOCS6 SORBS3 SORCS1 SOX13 SOX4 SPAG17 SPAST SPC25 SPECC1 SPI1 SPNS2 SPOCD1 SPTAN1 SPTBN4 SPTSSA SQLE SRD5A1 SRGAP2 SRP72 SRPRB SRPX2 SRSF3 SSR2 SSR3 SSX2IP ST8SIA2 STAB1 STARD8 STARD9 STEAP1B STING1 STK10 STK26 STMN1 STT3A STT3B STUM STX2 STX4 SUCO SULT1C2 SUN1 SUV39H2 SYN2 SYNDIG1L SYNJ1 SYNPO SYT13 TADA1 TAF4B TAF9 TAL1 TAMALIN TANGO2 TAOK2 TATDN1 TBC1D7 TBCD TBKBP1 TBX2 TCEAL5 TCEAL7 TCF7L1 TCHH TCIRG1 TCTN3 TDP1 TENT5C TFAM TFB2M TFE3 TFEC TFF3 TGFA TGFB1 TGIF2 THAP1 THAP10 THEMIS2 THG1L THNSL1 THSD7A TICRR TIE1 TIFA TIGD2 TIMM8A TIMM9 TINAGL1 TIPIN TIPRL TLCD1 TLE2 TM6SF1 TMC6 TMED2 TMED3 TMEM106C TMEM108 TMEM123 TMEM130 TMEM132B TMEM150B TMEM158 TMEM185B TMEM214 TMEM233 TMEM255B TMEM273 TMEM41A TMEM44 TMEM59L TMEM68 TMEM69 TMEM74B TMEM87A TMEM9 TMEM94 TMEM97 TMIGD3 TMPO TNFAIP2 TNFRSF17 TNFRSF1B TNFRSF25 TNFSF14 TNFSF8 TNNT1 TNS2 TNS3 TNXB TOM1L1 TOMM20 TOP2A TOR4A TOX2 TP53I13 TPMT TPO TPRKB TPSAB1 TPSD1 TPT1 TRDN TREM1 TRIAP1 TRIL TRIM4 TRIM50 TRIM7 TRIM8 TRIP10 TRIP13 TRMT10C TRMT5 TRMT61B TRNP1 TRPV2 TRUB2 TSC22D1 TSPAN1 TTC19 TTC27 TTC7A TTC9 TTK TTN TUSC3 TWNK TXNDC16 TXNL4B TYMP TYMS TYROBP UBE2C UBE2T UBE2Z UCK2 UGT2B11 UHRF1 UMPS UNC119B UNC5B UNC5D UPP1 UPP2 USF2 USH1C USHBP1 UTP11 UTP14A UTP18 UXT VASH1 VAT1L VAV1 VENTX VNN1 VSIG10 VSIG4 VSNL1 WAS WDFY4 WDR12 WDR3 WDR76 WDR89 WLS WNT4 WNT5B XBP1 YAE1 YARS2 YEATS4 YIPF4 YTHDF2 ZBED8L ZBTB33 ZBTB47 ZBTB6 ZC2HC1C ZCCHC7 ZFAT ZFP1 ZFP36 ZFP82 ZMIZ1 ZMYND12 ZNF117 ZNF136 ZNF14 ZNF16 ZNF181 ZNF22 ZNF227 ZNF239 ZNF253 ZNF254 ZNF268 ZNF277 ZNF385A ZNF385D ZNF420 ZNF425 ZNF449 ZNF492 ZNF552 ZNF576 ZNF586 ZNF607 ZNF614 ZNF627 ZNF644 ZNF681 ZNF697 ZNF829 ZNF830 ZNF843 ZNHIT3 ZWINT
Column: 13148_2022_1239_MOESM1_ESM.xlsx-Table_S4-Unnamed_1
Caption: epigenetic differences linked with BC risk, we analyzed cancer-free breast tissue cores donated by **1**  Additional file 1. It includes subjects demographics and raw data in form of tables

Genes (970): A4GALT AAGAB AASDH AATF ABAT ABCA1 ABCA13 ABCB5 ABCG2 ABI3BP ABLIM1 ABO ABTB3 ACSL3 ACSS3 ACTG2 ACYP2 ADAMTS12 ADAMTS19 ADAMTS3 ADAMTSL1 ADAMTSL3 ADCY3 ADCY7 ADGB ADGRA2 ADGRB3 ADGRL3 ADGRL4 ADGRV1 ADRA2A ADSS1 AFF1 AFG2A AGAP1 AGMO AGO3 AGTR1 AHCY AHR AHRR AK8 AKAP13 ALDH1A1 ALDH5A1 ALG13 ALX4 AMMECR1 AMOTL1 ANAPC4 ANGPTL5 ANK2 ANK3 ANKFN1 ANKRD13C ANKRD27 ANKRD36C ANKRD50 ANKS1B AOPEP AP1B1 AP1G1 AP1S3 APP ARHGAP26 ARHGAP27 ARHGAP28 ARHGEF12 ARHGEF26 ARHGEF28 ARHGEF3 ARHGEF38 ARID1B ARK2C ARMH1 ASCC3 ASXL1 ASXL2 ATAD1 ATF7-NPFF ATG10 ATL1 ATP10B ATP11A ATP11C ATP12A ATP6V1H ATRNL1 ATRX ATXN2 AUTS2 BABAM2 BAHD1 BANK1 BBOF1 BCAR3 BCAS3 BICD1 BICDL1 BMP2K BMS1 BNIP3L BRINP3 BTC BTLA BTN1A1 BTNL3 BYSL C12orf42 C14orf39 C1QL4 C2CD4D C5 C6orf132 C8orf34 C9 CA10 CACNA1C CACNG6 CADM2 CAPN2 CAPNS1 CARD8 CAV1 CC2D2A CCDC102B CCDC117 CCDC14 CCDC144A CCDC171 CCDC91 CCR3 CCSER1 CD200R1 CD2AP CD36 CDC40 CDC42BPA CDH10 CDH12 CDH18 CDH19 CDH4 CDH8 CDH9 CDHR3 CDK15 CDKL4 CDYL CENPP CEP128 CEP152 CEP162 CEP250 CEP350 CEP57L1 CEP83 CEP89 CFAP210 CFAP299 CFAP52 CFAP61 CFAP77 CFLAR CGAS CHAMP1 CHRNB3 CHST11 CHST7 CHURC1-FNTB CLASP2 CLDN11 CLEC14A CLIC5 CLPTM1 CLSTN2 CNBD1 CNOT2 CNTLN CNTN4 CNTN5 CNTN6 CNTNAP2 COG5 COL25A1 COL4A3 COL4A4 COL6A6 COL8A2 COX7A2L CPA6 CPEB1 CPED1 CPLANE1 CPNE4 CPS1 CPT1A CR1 CRB1 CREBBP CRISP1 CROCC CRTAC1 CRTAM CSMD1 CSMD3 CTNNA1 CTNNA2 CTNNA3 CTNND2 CTTNBP2 CWC22 CYLC1 CYP4F22 CYSTM1 CYTIP DAB1 DBX1 DCC DCDC1 DCHS2 DCLK1 DCTN1 DEFB119 DENND11 DERL3 DEUP1 DGKB DGKG DGKI DIAPH2 DLC1 DLG2 DLGAP1 DLL1 DMD DMGDH DMXL2 DNAAF9 DNAH1 DNAH5 DNAH7 DNAH9 DNAI3 DNAJC1 DNAJC21 DOCK11 DOCK7 DOK5 DOK6 DPH6 DPP10 DPY19L1 DRC11 DRD3 DROSHA DSC3 DSCAM EDA EDIL3 EFCAB13 EHMT1 EIF2S1 EIF3H EIPR1 ELFN1 ELK1 ELN EMCN EML5 EML6 EMX1 ENG ENOX1 ENOX2 ENPEP ENTHD1 EPB41L2 EPHA3 EPHA5 EPHA6 EPHA7 EPS15L1 EPS8L1 ERBB4 ERC1 ERG ERICH2 ESR2 ESRRG EVA1C EVI5 EXOC2 EYA1 EYA4 EYS FAM110B FAM13A FAM156A FAM162B FAM174B FAM181B FAM20A FAM219A FAM222A FAM241A FAM81B FAP FARS2 FAS FBLN1 FBXL2 FBXL7 FBXW11 FER FFAR4 FGF12 FGF13 FGF14 FHOD3 FIGN FMN2 FNDC3B FOLH1 FOXN3 FOXP1 FOXP2 FOXP4 FRAS1 FRAT1 FRG1 FRMD3 FRMD4A FRMPD4 FRRS1L FRS3 FSTL5 FYB1 FZD8 GABRA3 GABRB1 GALNT11 GALNT13 GALNT7 GALNTL6 GAS2 GDF7 GFRA2 GFRAL GIGYF2 GIPC2 GK GLIPR1 GMDS GML GNA14 GNAI1 GNB1 GOLGA4 GPATCH2 GPC3 GPC4 GPC5 GPC6 GPD2 GPR141 GPR149 GRIA2 GRID2IP GRIK2 GRIP1 GRK7 GRM1 GRM5 GRXCR1 GSK3B GSPT1 GTF2F2 GTPBP10 GUCY1A2 GUCY1B1 H4C9 HBG2 HCN1 HECW2 HERC5 HERC6 HHEX HLA-DRB1 HLCS HMBOX1 HNF4G HNMT HOMER1 HPD HPGDS HPRT1 HRH1 HS3ST1 HS6ST3 HSD17B11 HSPA12B HTR4 HYDIN ICA1L IFT122 IGF2BP3 IKZF2 IL16 IL1RAP IL1RAPL2 IL21R IMMP2L IMMT INTS10 IPO5 IQCJ-SCHIP1 IQCM IRAG1 ITGA9 ITGAE ITPKB ITSN2 JAGN1 JAK2 JMY JRKL KANK1 KAT6B KCNC2 KCNH5 KCNIP4 KCNJ3 KCNJ6 KCNK2 KCNMB4 KCNN1 KCNQ3 KCNT2 KCTD2 KCTD8 KIAA0825 KIAA1210 KIAA1217 KIF21A KIZ KLC4 KLF13 KLHL1 KLHL20 KMT2C KNTC1 KPNA3 KRT84 LAIR1 LAMA2 LAMA3 LAMB1 LAMC2 LARGE1 LARS2 LASP1 LBX2 LDAF1 LEF1 LHFPL5 LHFPL6 LHX9 LINGO2 LMBR1 LMX1B LOC127814297 LRBA LRFN5 LRMDA LRP1B LRRC1 LRRC2 LRRC28 LRRC4C LRRD1 LRRIQ3 LRRTM4 LSAMP LVRN MACROD2 MAGEC3 MAGI2 MALRD1 MAML3 MAMLD1 MAN1A1 MAP2 MAP3K13 MAP3K7CL MAP4K4 MAPDA MAPK10 MAPRE2 MARCHF1 MARCHF2 MAST2 MBD5 MCCC1 MCF2L2 MCIDAS MCM8 MCTP1 MDGA2 MECOM MEI1 MEIKIN MEIS1 MGAM MGAT4A MGRN1 MGST1 MICAL2 MICU3 MIGA1 MINDY2 MKLN1 MLIP MMD MNX1 MOB1B MORC1 MOXD1 MRPL33 MRPS9 MRTFB MSI1 MSRA MSRB3 MTA3 MTAP MTMR1 MUC1 MYO1E MYO3A MYO3B MYOM1 MYT1L N4BP2L2 NAALADL2 NALCN NALF1 NALF2 NAV3 NBAS NBEA NBEAL2 NBPF11 NCALD NCAM2 NCK1 NCMAP NCOA3 NDFIP2 NDRG3 NDST3 NDST4 NDUFA12 NDUFS4 NECAB1 NEK10 NELL2 NET1 NEURL1B NFATC2 NFIA NFIX NFXL1 NGEF NHEJ1 NHLRC3 NHSL2 NID1 NKAIN2 NKAIN3 NKD1 NLGN4X NNT NOCT NOL4 NPRL3 NR2E1 NR6A1 NRCAM NRG1 NRG3 NRG4 NRP1 NRROS NRXN1 NRXN3 NSA2 NSD1 NSD3 NSG2 NTM NTRK2 NTRK3 NUAK1 NUBPL NUCKS1 NUDCD3 NUDT11 NUFIP2 NUGGC NUP98 NXNL2 OLA1 OLFML2A OR11H2 OR2F1 OR7D2 OR9Q1 ORC3 OSBPL1A OSER1 OSTM1 OTOGL PADI4 PALLD PALS2 PAM PAN3 PAPSS2 PARD3B PAX5 PAX7 PCDH10 PCDH11X PCDH17 PCDH7 PCDH9 PCDHA1 PCLO PCMT1 PCSK5 PDCL2 PDE3A PDE4D PDE5A PDE7B PDE8A PDGFD PDK3 PDSS2 PDZD2 PEAK1 PGBD5 PGM5 PGS1 PHACTR1 PHF7 PHLDB1 PHLPP1 PIBF1 PID1 PIEZO2 PIGL PIK3R5 PIR PITPNC1 PITX3 PKHD1L1 PKNOX2 PLCB1 PLCL2 PLEKHD1 PLEKHM3 PLS1 PLS3 PMEL PMEPA1 PNPLA1 POLR2M POT1 PPARG PPFIA2 PPL PPP2R2B PRDM5 PRIM2 PRKAR1B PRKCQ PRKN PRKX PROK2 PRRT1 PRTFDC1 PSMD1 PSMD10 PSTPIP2 PTBP3 PTCHD4 PTH2R PTPN13 PTPN2 PTPN9 PTPRA PTPRD PTPRK PTPRQ PUM2 PURG PXDNL QTMAN RAB6A RAD23B RALY RANBP17 RAP1GDS1 RAP2A RAPGEF4 RAPGEF6 RARS2 RASAL2 RASGEF1B RBBP8 RBFOX1 RBM41 RBM46 RBPMS2 RDX REDIC1 REEP3 REV3L RFESD RFX2 RFX3 RFX7 RGS20 RGS22 RIC3 RIMS2 RIN2 RIPOR3 RLIM RNF145 RNF150 RNF20 RNF214 RNF220 RNGTT RO60 ROBO1 ROBO2 RORB RP1 RPA3 RPGRIP1L RPH3A RPRD1A RPS6KA5 RUNX1 RYR2 RYR3 S100Z SAE1 SAMD12 SAMD4A SAR1B SARDH SBF2 SCAF4 SCAF8 SCAP SCD5 SCG5 SCGN SCIN SCN10A SCP2 SDK1 SEC31B SELENOP SEMA3E SEMA6A SEPTIN9 SERP1 SERPINB7 SETBP1 SFMBT2 SFSWAP SGCZ SGIP1 SH2B1 SH2D4B SH3YL1 SIK2 SIRPG SIX2 SKA2 SKAP1 SKAP2 SKOR1 SLC17A2 SLC17A3 SLC22A10 SLC25A53 SLC26A7 SLC2A9 SLC30A3 SLC35F2 SLC4A10 SLC4A8 SLC7A6 SLC8A1 SLCO1A2 SMAD3 SMN1 SMN2 SMURF1 SMYD2 SNCAIP SNTB1 SNX12 SNX24 SNX3 SORBS2 SOS1 SOX6 SP100 SPAG1 SPAG16 SPATA18 SPEG SPESP1 SPIDR SPINK5 SPOCK3 SRGAP1 SRGAP2C SRRM3 SSBP3 SSR3 ST7 ST8SIA6 STAC STAG1 STAG2 STK24 STK32A STK32B STPG2 STRN STT3B STX8 STXBP5L STYK1 SUGCT SUN1 SYNE1 SYNJ1 SYT1 SYT17 TANGO6 TAOK3 TBC1D22A TBC1D5 TBC1D9 TBL1X TBL1XR1 TBX4 TCAF1 TCF12 TCOF1 TCP11L1 TCTN3 TDO2 TENM3 TERB1 TET1 TFAP2B TFPI TGIF1 THSD4 THSD7B TLCD4-RWDD3 TLR1 TM4SF20 TM4SF4 TMBIM6 TMCC3 TMEM114 TMEM132C TMEM135 TMEM150B TMEM161B TMEM182 TMEM196 TMEM74 TMTC1 TNIK TNKS TNS2 TOMM20L TPK1 TRIM31 TRPC4 TRPC5 TRPM1 TRPM3 TRPS1 TSHR TSPEAR TTPA TUB TULP4 TUSC3 TXK TXNRD1 TYW1 TYW1B UACA UBE2J1 UBE4B UBL3 UBTD1 UNC5D UNC79 USH2A USP32 USP43 USP49 UST VAV2 VPS13A VPS13B VRK3 VSTM4 VTI1A VWA8 VWDE VWF WASHC4 WDPCP WDR25 WDR70 WDR72 WIPF2 WNT3 WNT3A WT1 WWTR1 XKRX XRN2 ZBTB20 ZBTB35 ZBTB44 ZBTB45 ZDHHC15 ZFP2 ZFPM2 ZMYM1 ZNF227 ZNF365 ZNF366 ZNF385B ZNF396 ZNF41 ZNF426 ZNF730 ZNF804A ZNF883 ZPBP ZSWIM1
Column: 13148_2022_1239_MOESM1_ESM.xlsx-Table_S7-Unnamed_4
Caption: epigenetic differences linked with BC risk, we analyzed cancer-free breast tissue cores donated by **1**  Additional file 1. It includes subjects demographics and raw data in form of tables

Genes (1010): A4GALT AAGAB AASDH AATF ABAT ABCA1 ABCA13 ABCB5 ABCG2 ABI3BP ABLIM1 ABO ABTB3 ACSL3 ACSS3 ACTG2 ACYP2 ADAM30 ADAMTS12 ADAMTS19 ADAMTS3 ADAMTSL1 ADAMTSL3 ADCY3 ADCY7 ADGB ADGRA2 ADGRB3 ADGRL3 ADGRL4 ADGRV1 ADRA2A ADSS1 AFF1 AFG2A AGAP1 AGMO AGO3 AGTR1 AHCY AHR AHRR AK8 AKAP13 ALDH1A1 ALDH1L2 ALDH5A1 ALG13 ALX4 AMMECR1 AMOTL1 ANAPC4 ANGPTL5 ANK2 ANK3 ANKFN1 ANKRD13C ANKRD27 ANKRD36C ANKRD50 ANKS1B AOPEP AP1B1 AP1G1 AP1S3 APOOL APP ARHGAP26 ARHGAP27 ARHGAP28 ARHGEF12 ARHGEF26 ARHGEF28 ARHGEF3 ARHGEF38 ARID1B ARK2C ARMH1 ASCC3 ASXL1 ASXL2 ATAD1 ATF7-NPFF ATG10 ATL1 ATP10B ATP11A ATP11C ATP12A ATP5MC2 ATP6V1H ATRNL1 ATRX ATXN2 AUTS2 BABAM2 BAHD1 BANK1 BBOF1 BCAR3 BCAS3 BCORL1 BICD1 BICDL1 BMP2K BMS1 BNIP3L BRINP3 BTC BTLA BTN1A1 BTNL3 BYSL C12orf42 C14orf39 C1QL4 C2CD4D C5 C6orf132 C8orf34 C9 CA10 CACNA1C CACNG6 CADM2 CAPN2 CAPNS1 CARD8 CAV1 CC2D2A CCDC102B CCDC117 CCDC14 CCDC144A CCDC171 CCDC91 CCR3 CCSER1 CD200R1 CD2AP CD36 CD99L2 CDC40 CDC42BPA CDH10 CDH12 CDH18 CDH19 CDH4 CDH8 CDH9 CDHR3 CDK15 CDKL4 CDYL CENPP CEP128 CEP152 CEP162 CEP250 CEP350 CEP57L1 CEP83 CEP89 CFAP210 CFAP299 CFAP44 CFAP52 CFAP61 CFAP77 CFLAR CGAS CHAMP1 CHRNB3 CHST11 CHST7 CHURC1-FNTB CLASP2 CLDN11 CLEC14A CLIC5 CLIC6 CLPTM1 CLSTN2 CNBD1 CNOT2 CNTLN CNTN4 CNTN5 CNTN6 CNTNAP2 COG5 COL25A1 COL4A3 COL4A4 COL6A6 COL8A2 COX7A2L CPA6 CPEB1 CPED1 CPLANE1 CPNE4 CPS1 CPT1A CR1 CRACD CRACDL CRB1 CREBBP CRISP1 CROCC CRTAC1 CRTAM CSMD1 CSMD3 CTNNA1 CTNNA2 CTNNA3 CTNND2 CTTNBP2 CWC22 CYLC1 CYP4F22 CYSTM1 CYTIP DAB1 DBX1 DCC DCDC1 DCHS2 DCLK1 DCTN1 DEFB119 DENND11 DERL3 DEUP1 DGKB DGKG DGKI DIAPH2 DLC1 DLEU7 DLG2 DLGAP1 DLL1 DMD DMGDH DMXL2 DNAAF9 DNAH1 DNAH5 DNAH7 DNAH9 DNAI3 DNAJC1 DNAJC21 DOCK11 DOCK7 DOK5 DOK6 DPH6 DPP10 DPY19L1 DRC11 DRD3 DROSHA DSC3 DSCAM EDA EDIL3 EFCAB13 EHMT1 EIF2S1 EIF3H EIPR1 ELFN1 ELK1 ELN EMCN EML5 EML6 EMX1 ENG ENOX1 ENOX2 ENPEP ENTHD1 EPB41L2 EPHA3 EPHA5 EPHA6 EPHA7 EPS15L1 EPS8L1 ERBB4 ERC1 ERG ERICH2 ESR2 ESRRG EVA1C EVI5 EXOC2 EYA1 EYA4 EYS FABP2 FAM110B FAM13A FAM156A FAM162B FAM174B FAM181B FAM20A FAM219A FAM222A FAM241A FAM81B FAP FARS2 FAS FBLN1 FBXL2 FBXL7 FBXW11 FER FFAR4 FGF12 FGF13 FGF14 FHOD3 FIGN FMN2 FNDC3B FOLH1 FOXN3 FOXP1 FOXP2 FOXP4 FRAS1 FRAT1 FRG1 FRMD3 FRMD4A FRMPD4 FRRS1L FRS3 FSTL5 FYB1 FZD8 GABRA3 GABRB1 GALNT11 GALNT13 GALNT7 GALNTL6 GAS2 GDA GDF7 GFRA2 GFRAL GIGYF2 GIPC2 GK GLIPR1 GMDS GML GNA14 GNAI1 GNB1 GOLGA4 GPATCH2 GPC3 GPC4 GPC5 GPC6 GPD2 GPR141 GPR149 GRIA2 GRID2IP GRIK2 GRIP1 GRK7 GRM1 GRM5 GRXCR1 GSK3B GSPT1 GSTM5 GTF2F2 GTPBP10 GUCY1A2 GUCY1B1 H4C9 HBG2 HCN1 HECW2 HERC5 HERC6 HHEX HLA-DRB1 HLCS HMBOX1 HNF4G HNMT HOMER1 HPD HPGDS HPRT1 HRH1 HS3ST1 HS6ST3 HSD17B11 HSPA12B HTATSF1 HTR4 HYDIN ICA1L IFT122 IGF2BP3 IKZF2 IL16 IL1RAP IL1RAPL2 IL21R ILDR1 IMMP2L IMMT INTS10 IPO5 IQCJ-SCHIP1 IQCM IRAG1 ITGA9 ITGAE ITGAX ITPKB ITSN2 JAGN1 JAK2 JMY JRKL KANK1 KAT6B KCNC2 KCNH5 KCNIP4 KCNJ3 KCNJ6 KCNK2 KCNMB4 KCNN1 KCNQ3 KCNT2 KCTD2 KCTD8 KIAA0825 KIAA1210 KIAA1217 KIF21A KIZ KLC4 KLF13 KLHL1 KLHL20 KLHL31 KMT2C KNTC1 KPNA3 KRT84 KRTAP17-1 LAIR1 LAMA2 LAMA3 LAMB1 LAMC2 LARGE1 LARS2 LASP1 LBX2 LDAF1 LEF1 LHFPL5 LHFPL6 LHX9 LINGO2 LMBR1 LMX1B LOC127814297 LRBA LRFN5 LRMDA LRP1B LRRC1 LRRC2 LRRC28 LRRC4C LRRD1 LRRIQ3 LRRTM4 LSAMP LVRN MACROD2 MAGEC3 MAGI2 MALRD1 MAML3 MAMLD1 MAN1A1 MAP2 MAP3K13 MAP3K7CL MAP4K4 MAPDA MAPK10 MAPRE2 MARCHF1 MARCHF2 MAST2 MBD5 MCCC1 MCF2L2 MCIDAS MCM8 MCTP1 MDGA2 MECOM MED12 MEI1 MEIKIN MEIS1 MGAM MGAT4A MGRN1 MGST1 MICAL2 MICU3 MIGA1 MINDY2 MKLN1 MLIP MMD MNX1 MOB1B MORC1 MOXD1 MRPL33 MRPS9 MRTFB MSI1 MSRA MSRB3 MSTO1 MT1G MTA3 MTAP MTMR1 MUC1 MYO1E MYO3A MYO3B MYOM1 MYT1L N4BP2L2 NAALADL2 NALCN NALF1 NALF2 NAV3 NBAS NBEA NBEAL2 NBPF11 NCALD NCAM2 NCK1 NCMAP NCOA3 NDFIP2 NDRG3 NDST3 NDST4 NDUFA12 NDUFS4 NECAB1 NEK10 NELL2 NET1 NEURL1B NFATC2 NFIA NFIX NFXL1 NGEF NHEJ1 NHLRC3 NHSL2 NID1 NKAIN2 NKAIN3 NKD1 NLGN4X NNT NOCT NOL4 NPRL3 NR2E1 NR6A1 NRCAM NRG1 NRG3 NRG4 NRP1 NRROS NRXN1 NRXN3 NSA2 NSD1 NSD3 NSG2 NTM NTRK2 NTRK3 NUAK1 NUBPL NUCKS1 NUDCD3 NUDT11 NUFIP2 NUGGC NUP98 NXNL2 OLA1 OLFML2A OR11H2 OR2F1 OR7D2 OR9Q1 ORC3 OSBPL1A OSER1 OSTM1 OTOGL PADI4 PALLD PALS2 PAM PAN3 PAPSS2 PARD3B PAX5 PAX7 PCDH10 PCDH11X PCDH17 PCDH7 PCDH9 PCDHA1 PCLO PCMT1 PCSK5 PDCL2 PDE3A PDE4D PDE5A PDE7B PDE8A PDGFD PDK3 PDSS2 PDZD2 PEAK1 PGBD5 PGM5 PGS1 PHACTR1 PHF7 PHLDB1 PHLPP1 PIBF1 PID1 PIEZO2 PIGL PIK3R5 PIR PITPNC1 PITX3 PIWIL3 PKHD1L1 PKNOX2 PLCB1 PLCL2 PLEKHD1 PLEKHM3 PLS1 PLS3 PMEL PMEPA1 PNMT PNPLA1 POLR2M POT1 PPARG PPFIA2 PPL PPP2R2B PRDM5 PRIM2 PRKAR1B PRKCQ PRKN PRKX PROK2 PRR27 PRRT1 PRTFDC1 PSMD1 PSMD10 PSTPIP2 PTBP3 PTCHD4 PTH2R PTP4A2 PTPN13 PTPN2 PTPN9 PTPRA PTPRD PTPRK PTPRQ PUM2 PURG PXDNL QTMAN RAB6A RAD23B RALY RANBP17 RAP1GDS1 RAP2A RAPGEF4 RAPGEF6 RARS2 RASAL2 RASGEF1B RBBP8 RBFOX1 RBM41 RBM46 RBPMS2 RDX REDIC1 REEP3 REV3L RFESD RFX2 RFX3 RFX7 RGS20 RGS22 RIC3 RIMS2 RIN2 RIPOR3 RLIM RNF145 RNF150 RNF20 RNF214 RNF220 RNGTT RO60 ROBO1 ROBO2 RORB RP1 RPA3 RPGRIP1L RPH3A RPL17-C18orf32 RPRD1A RPS6KA5 RSPH10B RSPH10B2 RUNX1 RYR2 RYR3 S100Z SAE1 SAMD12 SAMD4A SAR1B SARDH SBF2 SCAF4 SCAF8 SCAP SCD5 SCG5 SCGN SCIN SCN10A SCP2 SCUBE3 SDK1 SEC31B SELENOP SEMA3E SEMA6A SEPTIN9 SERP1 SERPINB7 SETBP1 SFMBT2 SFSWAP SGCZ SGIP1 SH2B1 SH2D4B SH3YL1 SIK2 SIRPG SIX2 SKA2 SKAP1 SKAP2 SKOR1 SLC13A5 SLC17A2 SLC17A3 SLC22A10 SLC25A53 SLC26A7 SLC2A9 SLC30A3 SLC35F2 SLC44A2 SLC4A10 SLC4A8 SLC7A6 SLC8A1 SLCO1A2 SLCO1B3 SLFN13 SMAD3 SMN1 SMN2 SMURF1 SMYD2 SNCAIP SNTB1 SNX12 SNX24 SNX3 SORBS2 SOS1 SOX6 SP100 SPAG1 SPAG16 SPATA18 SPEG SPESP1 SPIDR SPINK5 SPOCK3 SRGAP1 SRGAP2C SRRM3 SSBP3 SSR3 ST7 ST8SIA6 STAC STAG1 STAG2 STK24 STK32A STK32B STPG2 STRN STT3B STX16 STX8 STXBP5L STYK1 SUGCT SUN1 SYNE1 SYNJ1 SYT1 SYT17 TANGO6 TAOK3 TBC1D22A TBC1D5 TBC1D9 TBL1X TBL1XR1 TBL2 TBX4 TBXT TCAF1 TCF12 TCOF1 TCP11L1 TCTN3 TDO2 TENM3 TERB1 TET1 TFAP2B TFPI TGIF1 THSD4 THSD7B TLCD4-RWDD3 TLR1 TM4SF20 TM4SF4 TMBIM6 TMCC3 TMEM114 TMEM132C TMEM135 TMEM150B TMEM161B TMEM171 TMEM182 TMEM196 TMEM74 TMTC1 TNIK TNKS TNS2 TOMM20L TPK1 TRIM31 TRPC4 TRPC5 TRPM1 TRPM3 TRPS1 TSHR TSPEAR TTPA TUB TULP4 TUSC3 TXK TXNRD1 TYW1 TYW1B UACA UBE2J1 UBE4B UBL3 UBTD1 UNC5D UNC79 USH2A USP32 USP43 USP49 UST VAV2 VPS13A VPS13B VRK3 VSTM4 VTI1A VWA8 VWDE VWF WASHC4 WDPCP WDR25 WDR70 WDR72 WIPF2 WNT3 WNT3A WT1 WWTR1 XKRX XRN2 ZBTB20 ZBTB35 ZBTB44 ZBTB45 ZC3H6 ZDHHC15 ZFP2 ZFPM2 ZMYM1 ZNF227 ZNF282 ZNF365 ZNF366 ZNF385B ZNF396 ZNF41 ZNF426 ZNF730 ZNF804A ZNF883 ZPBP ZSWIM1
Column: 13148_2022_1239_MOESM1_ESM.xlsx-Table_S7-Unnamed_7
Caption: epigenetic differences linked with BC risk, we analyzed cancer-free breast tissue cores donated by **1**  Additional file 1. It includes subjects demographics and raw data in form of tables

Paper: PMC8830042 (part 2 of 3)
